Paper: PMC11370482 (part 4 of 10)
Gene lists read by software from the paper's tables and supplementary files (Rummagene). Names were converted to human gene symbols, whatever the organism studied; row order is not kept.

Column: media-2.xlsx-palm-JF570_imputed-Gene; media-2.xlsx-palm-JF570_imputed-Gene_1; media-2.xlsx-Probes_1_2_chol-diaz-label_4
Genes (2329): A2M, AAAS, AARS1, AARS2, AASDHPPT, AASS, AATF, ABAT, ABCE1, ABCF1, ABHD10, ABHD11, ABI1, ABRACL, ABT1, ACAA1, ACAA2, ACACA, ACAD11, ACAD8, ACAD9, ACADM, ACADS, ACADSB, ACADVL, ACAP1, ACAT1, ACAT2, ACBD3, ACIN1, ACLY, ACO2, ACOT13, ACOT2, ACOT7, ACOT8, ACOT9, ACOX1, ACOX3, ACP2, ACSF2, ACSF3, ACSL3, ACSL4, ACSS1, ACSS3, ACTB, ACTBL2, ACTC1, ACTG1, ACTL6A, ACTL7B, ACTN1, ACTN4, ACTR1A, ACTR2, ACTR3, ACTR5, ACTR6, ADAMTS1, ADAR, ADD1, ADD3, ADGRL2, ADNP, ADPGK, ADPRS, ADSL, ADSS2, AFDN, AFG1L, AFG2A, AGA, AGPS, AHCY, AHCYL1, AHSA1, AIFM1, AIMP1, AIMP2, AIP, AK2, AK3, AK4, AKAP12, AKAP17A, AKAP8, AKAP8L, AKR1B1, AKR7A2, ALCAM, ALDH18A1, ALDH1B1, ALDH1L2, ALDH2, ALDH4A1, ALDH5A1, ALDH6A1, ALDH7A1, ALDOA, AMOT, ANAPC7, ANKHD1, ANKRD50, ANP32A, ANP32B, ANP32E, ANXA11, ANXA2, ANXA5, ANXA6, AP1B1, AP2A1, AP2A2, AP2B1, AP2M1, AP2S1, AP3S1, APEX1, API5, APMAP, APP, APRT, AQR, ARCN1, ARF3, ARG1, ARG2, ARID1A, ARID1B, ARID2, ARID3A, ARID3B, ARL2, ARL3, ARL8A, ARPC1A, ARPC2, ARPC4, ARPC5L, ARSA, ASAH1, ASH2L, ASNS, ASPH, ATAD2, ATAD3A, ATAD3B, ATIC, ATP1A1, ATP1B1, ATP1B3, ATP5F1A, ATP5F1B, ATP5F1C, ATP5F1D, ATP5F1E, ATP5IF1, ATP5MF, ATP5PB, ATP5PD, ATP5PO, ATP6AP1, ATP6AP2, ATP6V0D1, ATP6V1A, ATP6V1B2, ATP6V1C1, ATP6V1D, ATP6V1E1, ATP6V1F, ATP6V1G1, ATP6V1H, ATPAF1, ATPAF2, AUH, AURKB, B2M, B3GLCT, BABAM1, BABAM2, BAG2, BAG5, BAG6, BANF1, BAZ1A, BAZ1B, BAZ2A, BCAP31, BCAS2, BCAT2, BCCIP, BCKDHA, BCKDHB, BCL2L1, BCL2L13, BCLAF1, BCS1L, BLMH, BLTP2, BMI1, BMS1, BOP1, BORCS5, BPHL, BPNT1, BPTF, BRCC3, BRD1, BRD4, BRD8, BRI3BP, BRIX1, BSG, BTD, BUB3, BUD31, BYSL, BZW1, C1QBP, C1orf35, C8orf82, CA2, CACNG6, CACTIN, CACYBP, CAD, CADM1, CALR, CALU, CAMK2D, CAMTA2, CAND1, CANX, CAP1, CAPRIN1, CAPZA1, CAPZA2, CAPZB, CARM1, CARNMT1, CAT, CBR1, CBR4, CBX1, CBX3, CBX5, CCAR1, CCAR2, CCDC124, CCDC134, CCDC22, CCDC47, CCDC86, CCDC93, CCNB1, CCT2, CCT3, CCT4, CCT5, CCT6A, CCT7, CCT8, CD109, CD276, CD2BP2, CD320, CD55, CD63, CD99, CDC123, CDC27, CDC37, CDC40, CDC5L, CDC73, CDCA8, CDH2, CDK1, CDK11B, CDK12, CDK2, CDK2AP1, CDK4, CDK5RAP1, CDK5RAP3, CDK7, CDKN2A, CDO1, CEBPZ, CELF1, CELF2, CENPA, CENPP, CENPV, CFL1, CGGBP1, CHAF1A, CHAF1B, CHAMP1, CHCHD2, CHCHD3, CHD1L, CHD3, CHD4, CHERP, CHID1, CHORDC1, CHP1, CHRAC1, CHTOP, CIAO1, CIAO2B, CIP2A, CISD2, CKAP4, CKB, CKMT1A, CLIC1, CLINT1, CLK2, CLK3, CLPB, CLPP, CLPX, CLTA, CLTC, CMAS, CMSS1, CNBP, CNN3, CNP, CNPY2, CNPY3, CNPY4, COA3, COA7, COCH, COG6, COG8, COIL, COL6A1, COLGALT1, COMMD1, COMMD3, COMMD5, COMMD7, COMMD8, COMMD9, COPA, COPB1, COPB2, COPE, COPG1, COPS2, COPS3, COPS4, COQ3, COQ6, COQ7, COQ8A, COQ8B, COQ9, CORO1B, CORO1C, COX4I1, COX5A, COX5B, COX6C, COXFA4, CPD, CPNE1, CPNE3, CPOX, CPS1, CPSF1, CPSF2, CPSF3, CPSF4, CPSF6, CPSF7, CPT2, CPVL, CRAT, CREG1, CRELD1, CRELD2, CRNKL1, CROCC, CROT, CRTAP, CRYZ, CS, CSDE1, CSE1L, CSNK2A1, CSNK2A2, CSNK2B, CST3, CSTB, CSTF1, CSTF2, CSTF3, CTBP1, CTBP2, CTCF, CTDSPL2, CTNNA1, CTNNA2, CTNNB1, CTNNBL1, CTNND1, CTPS1, CTR9, CTSA, CTSB, CTSC, CTSD, CTSL, CTTN, CUL4A, CUL4B, CUX1, CWC22, CXADR, CYB5A, CYB5R3, CYC1, CYCS, CYRIB, D2HGDH, DACH2, DAP3, DARS1, DARS2, DAXX, DAZAP1, DBN1, DBT, DCD, DCTN1, DCTN2, DCXR, DDB1, DDOST, DDRGK1, DDX1, DDX10, DDX17, DDX18, DDX20, DDX21, DDX23, DDX24, DDX27, DDX28, DDX31, DDX39A, DDX39B, DDX3X, DDX41, DDX42, DDX46, DDX47, DDX5, DDX50, DDX51, DDX52, DDX54, DDX56, DDX6, DECR1, DEK, DERL1, DHODH, DHRS4, DHTKD1, DHX15, DHX16, DHX30, DHX33, DHX40, DHX9, DIABLO, DIDO1, DIMT1, DIS3, DKC1, DLAT, DLD, DLG1, DLST, DMAC2L, DMAP1, DNAJA1, DNAJA2, DNAJA3, DNAJB1, DNAJB11, DNAJC10, DNAJC19, DNAJC3, DNAJC7, DNAJC9, DNASE2, DNLZ, DNM1L, DNM2, DNMT1, DNMT3A, DNPH1, DNTTIP2, DOLPP1, DPF2, DPM1, DR1, DRAP1, DRG1, DSC2, DSG1, DSG2, DSP, DTYMK, DUS2, DUT, DYNC1H1, DYNC1LI1, DYNLL1, EARS2, EBNA1BP2, ECH1, ECHDC1, ECHS1, ECI1, ECI2, ECSIT, EDC4, EDEM3, EEA1, EED, EEF1A1, EEF1A2, EEF1B2, EEF1D, EEF1E1, EEF1G, EEF2, EFTUD2, EHMT1, EHMT2, EIF1AY, EIF2S1, EIF2S2, EIF2S3, EIF3A, EIF3B, EIF3CL, EIF3D, EIF3E, EIF3F, EIF3G, EIF3H, EIF3I, EIF3K, EIF3L, EIF3M, EIF4A1, EIF4A3, EIF4B, EIF4E, EIF4G1, EIF5A, EIF5B, EIF6, ELAC2, ELAVL1, ELOC, ELOVL1, EMC1, EMC10, EMC2, EMC4, EMC6, EMC7, EMC8, EMC9, EMD, EMG1, EMILIN1, EN2, ENAH, ENO1, ENPEP, ENPP4, ENY2, EPB41, EPB41L2, EPB41L3, EPRS1, EPS15L1, ERAL1, ERAP1, ERCC4, ERH, ERLEC1, ERLIN2, ERO1A, ERO1B, ERP29, ERP44, ESF1, ESRRA, ESYT1, ETF1, ETFA, ETFB, ETFDH, ETHE1, EWSR1, EXOC7, EXOC8, EXOSC1, EXOSC10, EXOSC2, EXOSC3, EXOSC4, EXOSC5, EXOSC6, EXOSC7, EXOSC8, EXOSC9, EXTL2, EZH2, EZR, FAHD1, FAHD2A, FAM162A, FAM50A, FANCI, FARS2, FARSB, FASN, FASTKD2, FASTKD4, FASTKD5, FBL, FCF1, FDPS, FDX1, FDXR, FECH, FEN1, FH, FHL1, FIP1L1, FKBP10, FKBP14, FKBP1A, FKBP2, FKBP3, FKBP4, FKBP7, FKBP8, FKBP9, FLAD1, FLG2, FLNA, FLNB, FLOT1, FMC1, FMR1, FOXC1, FOXK1, FOXK2, FOXRED1, FOXRED2, FRG1, FSCN1, FSTL1, FTH1, FTL, FTO, FTSJ1, FTSJ3, FUBP1, FUBP3, FUCA1, FUCA2, FUS, FXN, FXR1, G3BP1, G3BP2, G6PD, GAA, GADD45GIP1, GANAB, GAPDH, GAPDHS, GAR1, GART, GATAD2A, GATB, GATC, GBA1, GCAT, GCDH, GCN1, GCSH, GDI1, GDI2, GEMIN4, GEMIN5, GET3, GFM1, GFM2, GGH, GLA, GLB1, GLDC, GLMP, GLO1, GLOD4, GLRX3, GLRX5, GLS, GLUD1, GLYR1, GM2A, GMPS, GNA11, GNAI2, GNAI3, GNAS, GNB1, GNB2, GNB4, GNG5, GNL2, GNL3, GNPAT, GNS, GORASP2, GOT1, GOT2, GPD1L, GPD2, GPI, GPT2, GPX1, GRB2, GRHPR, GRN, GRPEL1, GRPEL2, GRSF1, GRWD1, GSN, GSPT1, GSR, GSTK1, GSTP1, GTF2H1, GTF2H2, GTF2H3, GTF2I, GTF3C1, GTF3C2, GTF3C3, GTF3C4, GTF3C5, GTPBP10, GTPBP3, GTPBP4, GTPBP6, GTPBP8, GUF1, GUK1, GUSB, GXYLT1, H1-0, H1-1, H1-10, H1-2, H1-3, H1-4, H2AC11, H2AC21, H2AC4, H2AC7, H2AX, H2AZ1, H2BC12, H2BC21, H2BC26, H3-3A, H3-4, H3C1, H3C15, H4C1, HACD3, HACL1, HADH, HADHA, HADHB, HAGH, HARS1, HARS2, HASPIN, HAT1, HAX1, HCFC1, HDAC1, HDAC2, HDHD3, HDHD5, HDLBP, HEATR1, HEATR3, HECTD1, HELLS, HEXA, HEXB, HIBADH, HIBCH, HINT1, HINT2, HK1, HK2, HLA-A, HLA-B, HLTF, HMBS, HMG20A, HMGA1, HMGB1, HMGB2, HMGB3, HMGCL, HMGCS1, HMGN1, HMGN2, HMGXB4, HMOX1, HMOX2, HNRNPA0, HNRNPA1, HNRNPA2B1, HNRNPA3, HNRNPAB, HNRNPC, HNRNPD, HNRNPDL, HNRNPF, HNRNPH1, HNRNPH2, HNRNPH3, HNRNPK, HNRNPL, HNRNPLL, HNRNPM, HNRNPR, HNRNPU, HNRNPUL1, HNRNPUL2, HOXA10, HP1BP3, HPRT1, HRAS, HRNR, HSCB, HSD17B10, HSD17B12, HSD17B4, HSD17B8, HSD3B1, HSDL2, HSP90AA1, HSP90AB1, HSP90B1, HSPA13, HSPA1A, HSPA1L, HSPA4, HSPA4L, HSPA5, HSPA8, HSPA9, HSPD1, HSPE1, HSPH1, HTATSF1, HTRA2, HYOU1, IARS1, IARS2, IBA57, IBTK, ICE1, IDH1, IDH2, IDH3A, IDH3B, IDH3G, IDI1, IGF2BP1, IGF2BP2, IGF2BP3, IGF2R, IK, IKBIP, ILF2, ILF3, IMMT, IMP3, IMP4, IMPDH2, INA, INCENP, INTS1, INTS11, INTS13, INTS14, INTS2, INTS3, INTS4, INTS5, INTS9, IPO4, IPO5, IPO7, IPO8, IPO9, IQGAP1, ISCU, ISG20L2, ISOC1, ISOC2, ITGA6, ITGB1, ITM2B, IWS1, JUP, KARS1, KAT7, KATNAL2, KDM1A, KDM1B, KDM2A, KHDRBS1, KHSRP, KIF22, KIF2A, KIF4A, KIF5B, KIT, KMT2A, KNOP1, KPNA1, KPNA2, KPNA4, KPNA6, KPNB1, KPRP, KRR1, KRT1, KRT10, KRT14, KRT16, KRT2, KRT5, KRT6B, KRT6C, KRT75, KRT77, KRT78, KRT9, KTN1, KYAT3, L2HGDH, LACTB, LACTB2, LAMB1, LAMC1, LAMP1, LAMP2, LAMTOR1, LAMTOR3, LAP3, LARP1, LARS1, LARS2, LAS1L, LBR, LDHA, LDHB, LEMD2, LETM1, LGALS3BP, LGMN, LIG3, LIMA1, LIN28B, LIN7C, LIPA, LLPH, LMAN1, LMAN2, LMNA, LMNB1, LMNB2, LOC102724594, LONP1, LONP2, LPCAT1, LRP1, LRPAP1, LRPPRC, LRRC59, LRRK1, LSM12, LSM4, LTA4H, LUC7L, LUC7L2, LUC7L3, LYAR, LYPLA1, LYRM7, M6PR, MACROD1, MACROH2A1, MACROH2A2, MAGOH, MAIP1, MAK16, MALSU1, MAN2B1, MAP1B, MAPRE1, MARCKS, MARCKSL1, MARS2, MAT2A, MAT2B, MATR3, MAZ, MBD1, MBD3, MCAT, MCCC1, MCCC2, MCM2, MCM3, MCM4, MCM5, MCM6, MCM7, MCTS1, MDC1, MDH1, MDH2, MDN1, ME2, MECP2, MED24, MED4, MEIS1, METAP1, METTL15, MFF, MGME1, MICU2, MIF, MINPP1, MIPEP, MIS12, MKI67, MLEC, MLF2, MMAB, MMUT, MOB1B, MOB3A, MOB4, MOCS1, MOGS, MORF4L1, MORF4L2, MPG, MPHOSPH10, MPHOSPH6, MPHOSPH8, MPP2, MPST, MPZL1, MRE11, MRGBP, MRM3, MRPL1, MRPL10, MRPL11, MRPL12, MRPL13, MRPL14, MRPL15, MRPL16, MRPL17, MRPL18, MRPL19, MRPL2, MRPL20, MRPL21, MRPL22, MRPL23, MRPL24, MRPL27, MRPL28, MRPL3, MRPL30, MRPL34, MRPL35, MRPL37, MRPL38, MRPL39, MRPL4, MRPL40, MRPL41, MRPL42, MRPL43, MRPL44, MRPL45, MRPL46, MRPL47, MRPL48, MRPL49, MRPL50, MRPL53, MRPL55, MRPL57, MRPL58, MRPL9, MRPS10, MRPS11, MRPS12, MRPS14, MRPS15, MRPS16, MRPS17, MRPS18A, MRPS18B, MRPS18C, MRPS2, MRPS22, MRPS23, MRPS24, MRPS25, MRPS26, MRPS27, MRPS28, MRPS30, MRPS31, MRPS33, MRPS34, MRPS35, MRPS5, MRPS6, MRPS7, MRPS9, MRRF, MRTO4, MSH2, MSH3, MSH6, MSN, MTA1, MTA2, MTCH2, MTERF3, MTF2, MTG1, MTHFD1, MTHFD1L, MTHFD2, MTIF2, MTO1, MTPAP, MTPN, MTREX, MTRF1L, MTX1, MTX2, MYBBP1A, MYCBP, MYDGF, MYEF2, MYH10, MYH9, MYL12B, MYL6, NAA10, NADK2, NAGA, NAGLU, NAP1L1, NAP1L4, NAPA, NARS1, NARS2, NASP, NAT10, NAXE, NBN, NCAPD3, NCAPG, NCBP1, NCBP3, NCLN, NCOA5, NCSTN, NDEL1, NDRG3, NDUFA10, NDUFA13, NDUFA5, NDUFA7, NDUFA8, NDUFA9, NDUFAF1, NDUFAF2, NDUFAF3, NDUFAF4, NDUFAF5, NDUFAF7, NDUFB10, NDUFB11, NDUFB2, NDUFB5, NDUFB9, NDUFS1, NDUFS2, NDUFS3, NDUFS4, NDUFS5, NDUFS6, NDUFS7, NDUFS8, NDUFV1, NDUFV2, NDUFV3, NEB, NECTIN2, NEDD8, NEFL, NEFM, NENF, NES, NEU1, NFS1, NGDN, NHEJ1, NHERF1, NHERF2, NHP2, NID1, NIF3L1, NIFK, NIP7, NIPBL, NIPSNAP1, NIPSNAP2, NIPSNAP3A, NIT1, NKAP, NKRF, NKTR, NLE1, NLN, NME1, NME2, NME3, NME4, NME6, NOA1, NOC2L, NOC3L, NOC4L, NOL10, NOL11, NOL6, NOL7, NOL8, NOL9, NOLC1, NOM1, NOMO1, NOMO2, NONO, NOP10, NOP14, NOP16, NOP2, NOP53, NOP56, NOP58, NOP9, NOTCH2, NPC2, NPEPPS, NPLOC4, NPM1, NPM3, NPTN, NR2F1, NRAS, NSA2, NSD2, NSD3, NSDHL, NSF, NSMCE4A, NSUN2, NSUN5, NT5C, NT5DC2, NT5DC3, NTHL1, NTPCR, NUBPL, NUCB1, NUCB2, NUCLEOLIN, NUDC, NUDT16L1, NUDT19, NUDT21, NUDT9, NUMA1, NUP107, NUP133, NUP153, NUP155, NUP160, NUP188, NUP205, NUP210, NUP214, NUP35, NUP37, NUP42, NUP43, NUP50, NUP54, NUP58, NUP62, NUP85, NUP88, NUP93, NUP98, NUSAP1, NUTF2, NVL, NXF1, NXT2, OAT, OCIAD1, OGA, OGDH, OGFOD3, OGT, OLA1, OPA1, ORC3, OS9, OSTC, OXCT1, OXSM, P3H1, P3H3, P3H4, P4HA1, P4HA2, P4HB, PA2G4, PABPC1, PABPC4, PABPN1, PAF1, PAFAH1B2, PAFAH1B3, PAICS, PAK1IP1, PAM16, PARK7, PARN, PARP1, PARP2, PARS2, PAXBP1, PAXIP1, PBRM1, PC, PCBD1, PCBP1, PCBP2, PCBP3, PCCA, PCCB, PCGF6, PCID2, PCK2, PCNA, PCYOX1, PCYOX1L, PDCD11, PDCD2, PDCD2L, PDCD6, PDCD6IP, PDE12, PDE4DIP, PDHA1, PDHB, PDHX, PDIA3, PDIA4, PDIA5, PDIA6, PDK1, PDK2, PDK3, PDLIM1, PDP1, PDPR, PDS5A, PDS5B, PDSS2, PDXK, PDZD11, PEBP1, PEF1, PEPD, PES1, PEX14, PFAS, PFDN5, PFN1, PGAM1, PGAM5, PGD, PGK1, PGM2, PGRMC1, PGRMC2, PHB1, PHB2, PHF14, PHF3, PHF5A, PHF6, PHGDH, PHIP, PHRF1, PICALM, PIGK, PITRM1, PKM, PLA2G15, PLBD2, PLD3, PLEC, PLOD1, PLOD2, PLOD3, PLRG1, PLS3, PLXNB2, PMPCA, PMPCB, PNMA2, PNN, PNO1, PNP, PNPO, PNPT1, POFUT1, POFUT4, POGLUT1, POGLUT2, POGLUT3, POGZ, POLA2, POLDIP2, POLDIP3, POLR1A, POLR1B, POLR1C, POLR1E, POLR1F, POLR1G, POLR1H, POLR2B, POLR2C, POLR2E, POLR2G, POLR2L, POLR3A, POLRMT, POMK, PON2, POP1, POTEF, PPA1, PPA2, PPAN, PPHLN1, PPIA, PPIB, PPIE, PPIF, PPIG, PPIH, PPIL1, PPIL3, PPM1G, PPOX, PPP1CA, PPP1CB, PPP1CC, PPP1R10, PPP1R12A, PPP1R7, PPP2CA, PPP2R1A, PPP2R1B, PPP2R2A, PPP5C, PPP6C, PPT1, PPT2, PPWD1, PQBP1, PRAF2, PRC1, PRCP, PRDX1, PRDX2, PRDX3, PRDX4, PRDX5, PRDX6, PREPL, PRIM2, PRKAG1, PRKAR1A, PRKAR2A, PRKCSH, PRKDC, PRMT1, PRMT5, PRORP, PRP4K, PRPF19, PRPF3, PRPF31, PRPF38A, PRPF38B, PRPF4, PRPF40A, PRPF6, PRPF8, PRPS1, PRR3, PRXL2A, PSAP, PSAT1, PSIP1, PSMA1, PSMA2, PSMA3, PSMA4, PSMA5, PSMA6, PSMA7, PSMB1, PSMB2, PSMB6, PSMC1, PSMC2, PSMC3, PSMC4, PSMC5, PSMD1, PSMD10, PSMD11, PSMD13, PSMD14, PSMD2, PSMD3, PSMD6, PSMD7, PSME2, PSME3, PSPC1, PTBP1, PTBP2, PTBP3, PTCD1, PTCD3, PTGES2, PTGES3, PTGR3, PTK7, PTPRF, PTPRK, PTRH1, PUF60, PUM3, PURA, PUS1, PVR, PWP1, PWP2, PWWP2A, PXDN, PYCR1, PYCR2, PYGL, QKI, QRSL1, RAB10, RAB11B, RAB11FIP1, RAB14, RAB18, RAB1A, RAB1B, RAB21, RAB2A, RAB32, RAB5A, RAB5B, RAB5C, RAB7A, RAB8A, RAB9A, RABL3, RAC2, RACGAP1, RACK1, RAD18, RAD21, RAD23B, RAD50, RAE1, RAI14, RALB, RALY, RALYL, RAN, RANBP1, RANBP2, RANBP9, RANGAP1, RAP1A, RAP1GDS1, RAP2C, RARS1, RARS2, RBBP4, RBBP5, RBBP6, RBBP7, RBFA, RBM10, RBM12B, RBM14, RBM15, RBM15B, RBM17, RBM19, RBM22, RBM25, RBM26, RBM27, RBM28, RBM3, RBM34, RBM39, RBM4, RBM42, RBM45, RBM5, RBM7, RBM8A, RBMX, RBMX2, RCC1, RCC1L, RCC2, RCL1, RCN1, RCN2, RDH13, RDX, RECQL, RECQL5, REEP5, REEP6, REPS1, RESF1, REXO2, REXO4, RFC1, RFC2, RFC3, RFC4, RFC5, RFK, RFX1, RHOA, RIF1, RING1, RIOX2, RNASET2, RNF13, RNF2, RNF20, RNH1, RNMT, RNPS1, RO60, RPA1, RPA2, RPA3, RPF1, RPF2, RPIA, RPL10, RPL10A, RPL11, RPL12, RPL13, RPL13A, RPL14, RPL15, RPL17, RPL18, RPL18A, RPL19, RPL21, RPL22, RPL23, RPL23A, RPL24, RPL26, RPL27, RPL27A, RPL28, RPL29, RPL3, RPL30, RPL31, RPL32, RPL34, RPL35, RPL35A, RPL36, RPL36AL, RPL37, RPL37A, RPL38, RPL39, RPL4, RPL5, RPL6, RPL7, RPL7A, RPL8, RPL9, RPLP0, RPLP1, RPLP2, RPN1, RPN2, RPP14, RPP25L, RPP40, RPRD1A, RPRD1B, RPRD2, RPS10, RPS11, RPS12, RPS13, RPS14, RPS15, RPS15A, RPS16, RPS17, RPS18, RPS19, RPS2, RPS20, RPS23, RPS24, RPS25, RPS26, RPS27, RPS27A, RPS28, RPS29, RPS3, RPS3A, RPS4X, RPS5, RPS6, RPS7, RPS8, RPS9, RPSA, RRAGA, RRBP1, RRP1, RRP12, RRP15, RRP1B, RRP36, RRP8, RRP9, RRS1, RSAD1, RSBN1L, RSF1, RSL1D1, RSL24D1, RTCB, RTN3, RTN4, RTRAF, RUVBL1, RUVBL2, SAAL1, SAE1, SAFB, SAFB2, SAMM50, SAR1B, SARNP, SARS2, SART1, SATB1, SCAF1, SCAF11, SCAF4, SCAF8, SCAMP3, SCARB1, SCARB2, SCD, SCFD1, SCFD2, SCML2, SCO1, SCO2, SCP2, SCPEP1, SCRIB, SDAD1, SDCBP, SDF2, SDF2L1, SDF4, SDHA, SDHAF2, SDHB, SDR39U1, SEC11A, SEC13, SEC23A, SEC24B, SEC31A, SEC61B, SEH1L, SEL1L, SELENOO, SENP3, SERBP1, SERPINH1, SET, SF1, SF3A1, SF3A2, SF3A3, SF3B1, SF3B2, SF3B3, SF3B4, SF3B5, SF3B6, SFPQ, SFXN1, SGF29, SGSH, SHMT2, SIGMAR1, SIL1, SIN3A, SIRT3, SKIC8, SKP1, SLC1A5, SLC20A1, SLC25A1, SLC25A11, SLC25A13, SLC25A24, SLC25A3, SLC25A5, SLC25A6, SLC3A2, SLIRP, SLIT2, SLITRK5, SLTM, SMAD9, SMARCA1, SMARCA4, SMARCA5, SMARCAD1, SMARCB1, SMARCC1, SMARCC2, SMARCD1, SMARCD2, SMARCE1, SMC1A, SMC1B, SMC2, SMC3, SMC4, SMCHD1, SMN1, SMU1, SNAP23, SNAP29, SNAPIN, SND1, SNRNP200, SNRNP40, SNRNP70, SNRPA, SNRPA1, SNRPB, SNRPB2, SNRPC, SNRPD1, SNRPD2, SNRPD3, SNRPE, SNRPF, SNRPG, SNTB2, SNU13, SNW1, SNX2, SNX27, SNX3, SNX6, SOD1, SOD2, SON, SPC24, SPCS2, SPCS3, SPEN, SPOP, SPOUT1, SPR, SPRYD4, SPTAN1, SPTBN1, SPTBN2, SRBD1, SRCAP, SREK1, SRM, SRP14, SRP54, SRP68, SRP72, SRP9, SRPK1, SRRM1, SRRM2, SRRT, SRSF1, SRSF10, SRSF11, SRSF2, SRSF3, SRSF4, SRSF6, SRSF7, SRSF9, SSB, SSBP1, SSR1, SSR3, SSR4, SSRP1, ST13, STAG1, STAG2, STAU1, STIP1, STK26, STMN1, STOM, STOML2, STRAP, STRBP, STRN, STUB1, STX12, STXBP2, STXBP3, SUCLA2, SUCLG1, SUCLG2, SUGP2, SUMF2, SUMO1, SUMO2, SUMO3, SUPT16H, SUPT5H, SUPT6H, SUPT7L, SUPV3L1, SURF4, SURF6, SUSD5, SUZ12, SYMPK, SYNCRIP, SYNJ2BP, TAB1, TACO1, TAF1, TAF15, TAF5, TAGLN2, TALDO1, TAMM41, TARDBP, TARS1, TARS2, TASOR, TBL1XR1, TBL3, TCERG1, TCF20, TCOF1, TCP1, TCTN3, TDRKH, TEFM, TERF2, TEX10, TF, TFAM, TFAP2A, TFAP4, TFB1M, TFB2M, TFCP2, TFG, TFIP11, TFRC, THEM4, THNSL1, THOC1, THOC2, THOC3, THOC5, THOC6, THOC7, THOP1, THRAP3, TIAL1, TIMCC, TIMM13, TIMM17A, TIMM17B, TIMM44, TIMM50, TIMM8A, TIMM9, TKT, TLE3, TLN1, TMA16, TMED10, TMED2, TMED3, TMED5, TMED7, TMED9, TMEM106B, TMEM109, TMEM33, TMEM43, TMLHE, TMOD3, TMPO, TMX1, TMX2, TNFSF13B, TNPO1, TNPO2, TNPO3, TOE1, TOMM22, TOMM40, TOMM70, TOP1, TOP2A, TOP2B, TOR1A, TOR1AIP1, TOR1AIP2, TOR1B, TOR2A, TOR3A, TP53, TP53BP1, TPD52L2, TPI1, TPM3, TPM4, TPP1, TPP2, TPR, TPRKB, TPT1, TPX2, TRA2A, TRA2B, TRAP1, TRIM24, TRIM27, TRIM28, TRIM33, TRIP10, TRIP12, TRIT1, TRMT10C, TRMT112, TRMT1L, TRMT6, TRMU, TRNT1, TRUB1, TRUB2, TSFM, TSN, TSPAN3, TSPAN6, TSPO, TSPYL1, TST, TTLL12, TTYH3, TUBA1A, TUBA1B, TUBA1C, TUBB, TUBB2B, TUBB3, TUBB4B, TUBG1, TXN, TXN2, TXNDC12, TXNDC15, TXNDC16, TXNDC17, TXNDC5, TXNRD1, TXNRD2, TYSND1, U2AF2, U2SURP, UBA1, UBA2, UBA52, UBAP2L, UBE2G2, UBE2I, UBE2N, UBE4A, UBN2, UBQLN4, UBTF, UBXN4, UCHL5, UCK2, UFC1, UFL1, UGGT1, UHRF1, UMPS, UPF1, UQCC2, UQCR10, UQCRB, UQCRC1, UQCRC2, UQCRFS1, UQCRH, UQCRQ, URB1, URB2, UROD, USF2, USO1, USP10, USP14, USP3, USP39, USP5, USP7, UTP14A, UTP15, UTP18, UTP20, UTP25, UTP3, UTP4, UTP6, UTRN, VAMP7, VARS1, VARS2, VAT1, VCL, VCP, VDAC1, VDAC2, VDAC3, VIM, VIRMA, VMA21, VMA22, VPS26A, VPS29, VPS35, VPS45, VPS4B, VRK1, WARS1, WARS2, WASHC3, WDHD1, WDR1, WDR12, WDR18, WDR26, WDR3, WDR33, WDR36, WDR43, WDR46, WDR5, WDR74, WDR75, WDR77, WDR82, WIZ, XAB2, XPC, XPNPEP1, XPNPEP3, XPO1, XPO5, XRCC1, XRCC5, XRCC6, XRN2, YARS2, YBX1, YBX3, YEATS4, YES1, YLPM1, YTHDC1, YTHDF2, YWHAB, YWHAE, YWHAG, YWHAH, YWHAQ, YWHAZ, YY1, ZBTB33, ZC3H11A, ZC3H13, ZC3H14, ZC3H15, ZC3H4, ZC3HC1, ZFR, ZMPSTE24, ZMYM4, ZMYND8, ZNF236, ZNF24, ZNF280C, ZNF281, ZNF326, ZNF384, ZNF503, ZNF512, ZNF638, ZNF644, ZNF670, ZNFX1, ZW10
